Source: Rummagene, which extracts columns of genes from supplementary tables. Genes are given as human symbols even where the study used another organism, and not in the table's order.

Genes (29): ACSL4, ARHGEF2, ATF4, CPT1A, CXCL10, CXCL2, CXCL8, DDIT3, EGFR, FGF2, FN1, IL10, IL4, IL6, LAMA3, LIPG, MAML2, MMP7, PTCH1, SDC3, SERPINE1, SERPINF1, SKP2, TCF7L1, TGFBR1, THBS1, TIMP2, TRIB3, VEGFA
Column: 41392_2025_2541_MOESM1_ESM.docx-0-Symbol

Paper: PMC12864833
